Gene lists read by software from the paper's tables and supplementary files (Rummagene). Names were converted to human gene symbols, whatever the organism studied; row order is not kept.

Genes (1601): CNOT1 MED1 TTLL13 PDCD10 TRPM7 SUPV3L1 PRKCA WDR27 HS3ST3A1 UBAP2 PRKCSH GNG5 CWF19L1 NARS1 RMND5A SSBP2 GSTP1 NPLOC4 EIF4G3 CLASP1 EXOC6B SEC11A MCCC1 GPHRA TPCN1 CNPY3 PDIA5 DYM SIRT7 TLE1 SPIRE1 RPS16 NIPSNAP3B NCAPG MSH6 SCAMP4 POLR2J2 METTL3 ANKMY2 DLST ECPAS NUP155 ESRP1 GPATCH2L NFAT5 MAPK6 CCNB1 SNRPN FHOD3 TTC27 TAOK1 GABRB3 RPS3 RAB28 SMARCC1 PXYLP1 DNAJC16 WDPCP SWT1 ZFAT ZYG11B AHCY GLT1D1 SLC44A1 PTPN12 DAPK1 TEAD1 KMT2A ZNF423 PRKD1 TOM1L2 ADCY9 EEF2 TMEM63A ARHGEF12 UBE2I PDE8A EPB41L4A USP39 PPIH PTPRS KDM1B UBE3B TRAM1 SMG6 GFPT1 UTP18 CCDC125 ARHGAP26 RBCK1 DAP3 VAT1L PLCE1 FRAS1 VPS72 PAK1 CBFB PDXDC1 GNB1L OGA DNMT3A PDXK ANKS1B ZNF66 TRAF6 PHACTR4 ABHD2 ACSL3 NRIP1 CYRIB ZC3HC1 FIBP PIK3CD SNX25 ZFC3H1 KCNQ5 ATP2A2 CSGALNACT1 ZBTB44 DDX17 SEMA6A ARL13B TRAPPC8 TAF6L CDC27 MTUS1 HMGN2 PAPOLA SCAF8 JARID2 FDXR RASAL2 XKRX EZH2 ZNF544 SPIDR PCCA HSPG2 XXYLT1 ATP6V1C1 IMMP1L SUCLG2 LPAR3 ZC3H7A ITGAX ACTB RAB11FIP5 CEP72 DDX10 BRWD3 ACTR1A FAM193B H2AC15 WWP2 CSE1L ITGAM AFF4 NUP153 QTMAN PDE1C HDAC3 DTNA BICC1 GAPDH GART UCP2 LPAR1 LYL1 CRIM1 CBS NUFIP2 CCDC134 PIP4K2A KMT2C USP22 SIPA1L3 UBE2Q2 BCR USP6NL DAGLB ACVR1B DGCR8 CDH13 NR1D2 SNX29 SLC39A6 PDZD7 CFL1 PPP4R1 IFNGR2 MIA3 AKR1E2 SYT15 SMG5 NTNG1 GCN1 RHOT1 CMPK1 SPOCK1 BRF1 TUSC3 RNF111 ST6GAL2 C21orf58 KDM4C CDC42BPB SOX5 FBL CLK3 MAPKAPK2 TULP2 MBNL1 FABP6 PIP5K1C DNAJA2 CERT1 CDHR3 EARS2 IMP4 VIRMA PSEN2 CACNA2D3 ZNF710 RPN2 FBXW8 GRHL2 IGF2BP3 SMARCD1 TNK2 PLEKHM1 PLEKHG4B ERCC6L2 GEMIN5 NFIC ATP6V0B PGS1 CLEC16A AKT3 CTIF SMURF1 WDR20 GPATCH1 DNAJC3 CHSY1 RBMS2 EGFL7 ASH1L MID1 H4C5 SNX6 RFXANK TRIT1 UBE2O MFN2 ATAD2 FANCA ABCA5 MYL9 CSNK1G1 DDR1 RNF170 MFSD12 UBR5 GPHN ABL1 POM121 CFLAR ATP2C1 INTS1 KPNA1 RRP15 ZNF418 LDB2 FNTA MLH3 HNRNPA1L3 SDHC PLPBP PITPNA ADSL OMA1 KLF6 EVC2 PATL2 PIGB PRDM5 BRCC3 RPTOR SH3D19 SMN1 HSPD1 SRGAP2 ABCC4 HSPB6 VRK1 DCAKD ALDH1L1 SSH2 MACF1 ABCA3 AP4B1 S100A6 PSEN1 PLOD2 RALGAPA1 DCTN4 SMG1 NFASC CLTCL1 FARP1 ZDHHC4 TTC8 UBA7 MTO1 SLC44A2 PI4KA DLGAP4 ZNF766 CSF3R RALY TTC13 ZMYND8 TASP1 KIAA0319 IFI16 UHRF2 RUNX2 GPR107 SAE1 PSME3 LPP OXNAD1 SNAPC4 BACH2 ETFA NVL TBCD ZP3 CAMSAP1 ATF7IP RPLP2 GK5 SF1 ERBIN POLI COQ4 NTRK1 DOCK4 PRKDC PDE5A ZNF280D ARHGEF18 SLIT3 QDPR C12orf75 XRN2 OSBPL9 RALBP1 NES TNPO2 TLR1 PIAS2 PALS1 LRCH3 PDE4D STK11 UTRN POLR3C VPS13C ALMS1 EXTL3 CNN3 PDAP1 CRACD PCNX4 HIPK2 SHOC1 ERBB2 SMARCC2 BRPF3 DUS2 DYRK1A SMARCA2 ARHGAP23 CELF1 TMEM131L ADGRL2 TRAPPC9 NINL CREBBP CARM1 ZDHHC20 ATP2A1 EMC1 PSD3 CYP51A1 TUBB6 UBASH3B DRC4 RBBP7 RPL34 TTLL5 SATB2 CHD3 ECSIT BCL11B ANKRD27 IKBKB KCMF1 LDHB EEIG1 RBM4 DHX8 ACACB PGAP1 IP6K2 DDI2 MINAR1 ZNF91 TRIO C2CD2 DKC1 CYC1 NCR1 TPGS2 CACNA1A EDEM2 CTDSPL2 G6PC3 TGFBR3 SDHAF2 HEATR5A ABHD6 DEPDC5 ZNF253 SHROOM4 PTGR1 CDC50A ARHGAP32 UTP4 SPPL2B KEAP1 BRF2 SLC25A26 KIF1B KIF5B PTPRM SCAP NEO1 ZNF92 ACSS1 AGPAT4 FAT3 TRERF1 PDSS1 SLC49A4 TMEM138 SUMF1 NSD2 FLI1 STARD10 RAB11FIP1 OSBPL2 HBS1L ATM ANXA6 ERI3 GAB1 BOLA2 ZNF778 ANP32E HACE1 SLAIN1 CRACR2B CNTROB ZMYND11 HYCC2 OPA1 BTBD7 MCCC2 XRCC5 OBSCN DAB2 PFKL FBXL2 CAPG LARP1B RSPRY1 SLC25A24 ACSS3 PTGES3 DCAF8 COG6 PRDX6 NEDD4L MAP2K4 SLC8A1 HSF2BP LDB1 POLR2A EYA1 SNX5 PTPN13 NCOA2 SLC39A8 HOMER2 LRIG2 RANBP10 TTLL1 ARL6IP4 ZNF652 AKT2 ZNF787 TPRN PCED1B RPL39 RALB LRP4 MRC2 RACK1 NPRL3 TMC6 RPN1 ATP5MC1 GOLPH3 NOLC1 IL4R GPBP1L1 POLR2J3 ZFAND6 NBAS VPS39 UBQLN1 DCLK2 PGAP3 ST3GAL3 CHST15 ABR PGLS IFFO1 NAXD CHD9 MAN2B2 HAPSTR1 DIAPH1 PALM2AKAP2 EML4 RNPEP ZMIZ1 KDM4B KLHL8 RSF1 TMEM120B DUSP16 MVK ASAP1 RBM26 YIF1A TBCEL SEC24D POLD1 PPP1R16B VPS18 MYO1G RBPMS2 KANK1 TM7SF3 RANBP17 KIF3A NDUFS6 SESN2 LNX2 SLC33A1 PUM1 S100A2 SCART1 TXNDC11 KLHDC1 TTC39C NT5C3B CAP1 EXT2 HERC1 NSUN2 DHCR24 ACAP2 DCAF17 MAP3K2 PHTF1 DNMBP ABCC1 CNIH4 GARIN1A ZMYM4 IBTK ZNF362 IST1 CLPX SLC29A2 UBXN6 SYNDIG1 RPL36 PHEX SSH1 ACTN4 THOC1 CCT8 TRIM25 MDGA1 EDA2R ATF7IP2 HOOK2 MSI2 HACD1 CTPS2 DDAH1 FBLIM1 SLX4IP PDS5A ATXN7 ADAMTS6 ARID1B PDCD6IP RALGPS1 PDIA4 PHGDH NUSAP1 BLTP2 ANXA2 DHX33 PRKCI CHCHD10 ECE1 RAB3IP MTMR3 LDLR SKI NUP42 CSRP1 ANKRD44 ZBED2 AGPAT5 HDAC5 SUPT5H CTNNB1 TEP1 CDK7 SEMA5A EIF2S2 NHS C1orf54 DENND1B CCDC148 TPST2 SPECC1L TUBA1C UBE2W ADK URI1 STAT3 DMXL2 YEATS2 SMAD7 PMM2 RPS20 RHBDD1 THBS1 KLHDC2 CNTLN RPS5 ZKSCAN1 TBC1D22A POM121C QSOX1 CCZ1B PRUNE2 RAD23B HELQ OSBPL5 RAC1 HECW2 SRBD1 FBXL17 ROR2 POLA1 ZDHHC3 SOX13 METTL17 PACS1 KIAA1549L TNKS TMSB4X MYO6 AGO3 IDS TRAPPC4 CRCP GUCY1A2 METTL15 SLC4A7 TBC1D23 KRT19 GNA14 SAMHD1 DRG1 SERINC5 LAMP1 ARHGEF10L TYW1 APOOL SCRIB PPP6R3 GALNT17 LCMT1 PDIA3 TFPI FBXO9 DYNC1LI1 AKAP10 TJP1 XPO6 UBA1 PPARG GTF3C5 BRCA1 UROS ZNF154 CANX PRKRIP1 SAFB2 ARPC1B VAT1 UGGT2 GARRE1 WDR48 FAM114A2 EFEMP2 SLC38A10 GNB1 MOCOS HMGCS1 SPG21 AGPAT3 H2AC14 TSPO USP36 ADGRV1 CLIP1 ROCK2 REEP3 DGKD DCAF1 PPP4R3A RSBN1L SPRR1B PINLYP PTPRF SNX4 SMO UBE2H PLXND1 ZCCHC4 MLLT3 HIBADH FIP1L1 PARP4 DYSF POC1B SFXN1 ARID4A DUSP22 RUSC2 PRELID3A PPP1R13B LYST EAF2 ENPP1 LGALS1 NOP53 PCNX2 SFI1 OPHN1 IQCK NBEA EEA1 ILKAP ZNF274 GSK3B CAPN10 ZBTB49 NIPSNAP3A TTC31 SERINC1 CLSTN3 LCOR TLK2 IQGAP1 VPS13D LRP6 BRCA2 RNGTT TRIQK BAIAP2L1 RIN2 TUBGCP4 PNPLA3 ICAM1 ACER2 UBE2G1 CREBL2 RGS3 STK32C EBF3 SNX1 RHOG RBM5 ACTR6 TET1 NID1 YLPM1 CORO2B PTDSS1 TMEM39B TNFRSF21 NUP214 GGT7 GAS2 RPL23A CCNY RTN4IP1 GLG1 ACTR2 FARS2 SUZ12 TCF20 BCAP31 ROBO2 ZNF451 RPS6KB1 METTL8 PRR11 FLVCR2 ACOT7 IGDCC4 ASAP2 DNAJC5 UBA2 NCOR1 FAM185A TASOR ACSL4 RBM27 EXOSC10 APBB2 GAPVD1 CHD1L ATP8B4 AMD1 RAB35 FANCL NLK CSF2RB SMC1A PEDS1 VAPA TSLIG3A FBXL4 SNAP47 AP1B1 AHI1 TBC1D14 TMED2 LEPROTL1 SPATS2 PHC3 MGA ASPH FARP2 USP9Y CAPZA1 TXN2 LHFPL2 RBMS3 ATP11C FLNB TBC1D9 GTF2I RNF13 DCAF6 NDUFB10 NOX4 CCSER2 ACVRL1 SLC25A16 FOXJ3 MARCHF6 SEMA4B PPARGC1B USP4 INPP4B LRRC37A LIMK1 SEC24A KIFAP3 ZNF85 DNHD1 ADARB1 FBXL13 FLOT1 FCHSD2 PHF14 SREBF2 FRYL TBPL1 PRDM2 TRAM2 ASPHD1 ARMH3 METTL5 GON4L PKDCC KIAA0232 SMAD6 HMGA2 ICE2 STIM1 FIS1 KLF17 EWSR1 ACP6 CECR2 MEIOB AS3MT ZNF257 UBXN7 PPM1A ARF3 SUSD6 MAST2 HDAC11 MTPAP THEMIS2 MTNAP1 FAM13B MCTP2 UNC45A ACOX1 GLRX3 CYP20A1 NPEPPS STK40 KIF7 PKP1 RFX3 BNC2 EPHX2 PPP1R13L RSRP1 DISC1 INO80 RPLP0 MYO10 ILF2 DPY19L2 UCHL3 ERCC6 SHC3 RASA1 GABPB1 PDE10A MAGI1 ASXL1 SLC1A4 MEIS3 AP3S2 TNRC6B C13orf42 KLHL7 AACS FAM171B TADA2A ERBB3 SLC12A7 TMEM71 AARS1 LRRC37B PANX2 ANKLE2 ACTG2 LARGE1 PAN3 NUDT4 FXN CSNK1E EIF1 PABPN1 RPH3AL RERE PLEC NUP98 ATP1A3 PCCB INCENP PKNOX1 MICAL2 GCA SCNN1A NSD1 ADAMTSL5 TERF2 RPL27A AGTPBP1 NRXN1 DPP3 ITPKC MGAT5 DAZAP1 FLNA OAT SCMH1 CFAP70 FAM107B IFT172 CSPP1 TMEM165 CD2AP CDC7 ZNF470 SYMPK BAZ1A RREB1 RANGAP1 PREX1 PHRF1 HSPA4 SPIN1 ARHGEF28 DOCK1 LIN52 IL15RA HNRNPH1 SRGAP1 RUNX1 VPS35L FAM228B OR51B5 SYK ZFP57 AGAP1 PABPC1 FOXO1 SAMD4A MID2 DERL1 PSMD5 ATP9B PNKP SLC37A3 TNPO1 CCT6A ADGRA3 VLDLR MAST3 PRSS57 KATNAL1 MYO19 KCNK2 CHD7 CD44 PRKCE SLC25A43 LNPEP H1-3 PCMT1 HNRNPH3 MAST4 ZFPM2 RNF10 USP8 TRAPPC6B MET CLIP2 FUT8 SANBR TMX4 EIF6 SLC25A36 COX5A MCC RPL8 TARBP1 MYO9B ZMYM1 BANP ALDH1A2 GSDMD FLVCR1 GTF2IRD2 RABGAP1L TCN2 ZFR CRPPA ACAD10 TRIM62 ENO1 NDUFA10 TANC2 GRHL1 RBM6 TULP4 IFITM2 RBM39 DLG1 SMURF2 PPHLN1 ZNF430 ARL8B KDM4A TMEM181 STX6 SPRED1 STAM DHRS3 MTR ARFGEF2 NFATC3 CCT2 PTBP3 EVA1C C1orf116 DMAC2 FBXO34 DNMT1 PDK1 BACH1 BICD2 ZXDC SIAE FAN1 CLK1 B2M YY1AP1 LRBA FAR2 CCND2 RAD54L2 MAP3K5 PHF20 ADAMTS12 FANCB MBOAT2 MBTD1 CNOT6L CERS6 MAPK9 PRRC2A KLF13 MDM2 HNRNPM PRSS12 CUL4A TLCD4 KDM6A CCDC47 NEK6 SEPTIN9 TRAP1 NLGN4X RCL1 RUNX1T1 ZMYM2 MCOLN2 GATAD2A SERAC1 ERGIC1 SERINC2 DYNC1LI2 CARHSP1 EPHA3 STK39 VWCE PFKP COX10 SLTM CRY1 EPS15L1 CENPI ANXA4 PALD1 NEURL4 LMF2 BCLAF1 ATP13A1 PPP5C GPR180 MPP1 TUT7 USP44 ITGB7 URB2 CFAP251 SORBS1 THADA GRWD1 ZWILCH MYOCD TIMM23B KRT6B PMS2 CTH DOP1B ENGASE GPC1 TYMS NECTIN3 KAZN RNF217 SIPA1L1 XPO1 FBN2 GRN LATS2 JUP P2RX1 AK2 KPNB1 PPP6R1 PRIMPOL UGP2 UCK2 AP2M1 TTC1 RAB23 HSPA9 ZNF124 KIF2A PTK2 HIP1 SPI1 KCNH1 PRKD3 HOOK3 SND1 ICA1 ACSS2 PRDX3 TSEN2 FIG4 PHIP ATXN10 BBS9 RBM22 TRA2B SLC38A1 ARMC2 SLC9D1 AHCTF1 ANK1 RASSF2 SETBP1 ARHGDIB PTK7 HAUS6 TMX1 FBXO24 KCNMA1 HYCC1 USP50 RASSF8 H1-5 PTPRG LZIC AAGAB BTBD10 LSM14A GASK1A PIK3C2B STAT2 COL5A1 CHAF1A SIK3 VPS53 FERMT2 ITGAL SLC12A9 ZNF358 ADPGK ST6GALNAC3 ANKIB1 IRAG2 TCF7L2 CDC45 MINK1 EXOSC4 GLB1 MAOA STX1A DIP2C RPS14 ANKRD42 PTPN9 FASN KLHL24 CCDC124 UBE2R2 NAA38 IKZF2 SSBP3 LMAN2L LITAF ZNF646 EML2 PRXL2B TMEM225B SDC4 AP2A2 CTNNBIP1 ARPC2 STIL TM2D3 GTPBP3 MND1 CNOT2 MSRB2 EML5 CDK17 FBN3 PFN1 ZCRB1 NR3C2 HUWE1 TIAM1 KAT2A RPA1 CALR UBE2D2 ZC3H4 AP1S1 CDC42BPA NR6A1 NELL2 FAF1 MAPKAPK5 DNAJA1 BRAF RNF213 ACTR3 PRUNE1 SCLT1 SFXN5 MED13L POLA2 HSDL2 SUSD1 PPP1R12B SOX6 RDH11 ANO2 PRKAR1B CST3 MTMR1 TRMT2B ACACA TECPR2 HNRNPC KBTBD2 SLC9A1 MLLT1 ITGB6 PPM1B SDCCAG8 TRUB2 JAK2 ARF4 PRR12 RGPD5 ZNF367 EHBP1 GTF3C1 SOAT1 ENOX2 DIAPH3 QRICH1 SMC5 LHPP XPR1 MASTL AMOTL1 MAP3K11 ATP5F1A SHANK2 PER2 EIF4A1 TIMMDC1 PRRC2B ZNF880 TC2N NDUFB2 MYCBP2 LMO7 RIPOR1 ITFG2 ESCO1 SLC22A23 CDCA5 DPY19L1 BIRC2 RAB3GAP2 HDAC6 CYP24A1 ZBTB16 DNAJB6 TIPIN INTS2 MIX23 SIN3A RAB5C TAF15 VCP ARAP1 CRLS1 SEPTIN10 SLC30A6 PLCL2 TFRC ATP6V1A COP1 TMEM245 TMTC4 MYO9A TSLIG1 TPTE PHLPP2 THOP1 SFMBT2 FOXK2 AXIN1 ZNF474 PKM RBM23 USP1 SLF2 CXXC5 GNL3 CTNNA1 CCND1 FAM53B TMEM91 NSMCE4A LRP5 CLMP L3MBTL2 NDE1 LARP4 ZDHHC5 FCHO2 DDX55 BCKDHA SRSF4 EXOC6 AEBP2 C6orf136 SCFD1 GLS BLNK NUP107 SEC24B ATRX JADE1 SPATS2L SOS2 PDK3 FAM120A LPXN NHSL1 RPL5 HEATR5B STK35 TAMM41 SAV1 SGPP2 WDR37 IFNLR1 IL20RB PTPRK MLF2 COBLL1 PRKX PRKCB BRD9 TFCP2 SHROOM2 MLX PAPSS1 MEMO1 CIZ1 CAMK2D CORO1C LYPD6 TMEM39A MAML3 SHROOM3 ATP5F1C TMTC1 RNF19B DHDDS PINK1 SCAPER GDI2 BCAR3 PHF2 MIMS1 STRBP ZNF93 CCT3 PRPSAP1 C17orf107 KNOP1 PKP4 CEP78 HP1BP3 BRWD1 CSMD2 ESYT2 MARK3 KIF3B RPL7A GPN1 NMRAL1 PRPSAP2 TENM4 POLQ PANK3 TAOK3 CAPRIN1 KLHL20 GFM2 IRF2 OGG1 DTNB SETD2 TOX2 USP31 MYH9 UBE3A SEC22A EIF3I ANKFY1 CNN1 KRT5 CYTH1 ANAPC7 LTBP2 NCEH1 OSBPL10 CHPT1 ZNF236 SLC19A1 PCMTD1 MUC16 PRDM11 TDP1 R3HCC1L SLC25A15 DHX9 SMAD2 KLHL2 TRIML2 MAP3K1 TOP3B SUGP2 TBC1D3 MAP4 FHIP1B PAPPA PIK3C3 YBX3 TBC1D4 PRR16 PGAM5 PLEKHA2 B4GALT6 UGGT1 KRT7 PWP2 FNDC3B SCN8A INPPL1 SHKBP1 SAMD11 SERPINE2 VGLL4 TAF4B MARK4 NIPA1 DOHH HYDIN CACNG7 LIFR RAN GFM1
Column: 41388_2018_602_MOESM3_ESM.xls-down_up_h-PCa_vs_l-PCa-Unnamed_7
Caption: and low-grade PCa (Gleason< 6), within the same PCa sample, as shown in Fig. **1**  Supplementary Table 1

Genes (530): MBTD1 DAB2 AEN AKT1S1 SPMAP2 CEBPZOS AKT1 MIER3 KLK5 CGGBP1 TASOR2 ZNF2 BCR BIN3 RANGRF IFT56 DNAJA3 PHB2 TFPT WNK2 NEK1 ZNF569 TAF4 MKLN1 AP3M1 PORCN CARHSP1 ANKRD50 ADD1 HNRNPLL TMEM106B MSANTD3 PDS5A CLASP2 SPDL1 MAPRE2 CBFA2T2 MOSPD2 TCEANC MAN2C1 SEPTIN10 GRN MEN1 SHLD2 HNF4A PCGF6 KDM5B MSRB3 NFAT5 GRAMD1A DNASE1L1 PCCB PALS1 CLINT1 DCTN2 EHBP1 NAP1L4 NUDT4 PLCL2 ZNF140 NCDN POGLUT3 ZMYND11 ARHGAP28 GFM2 SLC16A5 METTL25B NDE1 DCUN1D4 TRRAP THYN1 INTS14 EML4 DLG5 MARCHF7 ACLY IPO8 PSPH MATR3 PAPLN BEND6 HIVEP1 XPO6 NAA60 LRCH3 RNF13 POLL SPIDR PSMC4 UQCC1 DENND3 PLS1 INO80E SLC12A4 CLN8 ZBED1 PTOV1 CBY1 ZNF706 ANXA3 EDAR YBEY SCARB1 R3HCC1L EIF2B3 CERCAM SLC39A10 SETD7 WAC CADM1 NR3C1 HINFP CD55 NUTF2 TAF15 IMMP2L GOLGA4 MGST2 PTPRG TUBA1B SMTN PPARD CCT7 LONP1 RNF138 PHF3 ITGB5 SMIM29 TRAPPC1 MTHFD1 DAZAP2 DR1 RBM7 PTBP1 ANXA7 GALK2 SLC25A37 IFT122 KDM3A EIF4G1 DDRGK1 TADA3 TCN2 UBR5 NFIB KANSL1L PRMT2 KLHL13 YWHAZ DCP2 TRIM41 SEZ6L2 SLC25A39 CIBAR1 ATG4C PCBP2 MAEA GPT2 DMAC2 AMOTL2 ZNF692 PABPC1 RCAN1 STK38L ZNF619 AKAP7 HSPD1 IFT81 TMCC1 TCAIM CCDC12 PPP3CB CHIC2 CMTM3 EIF3G COQ8A MBNL3 KRABD3 ZNF821 CLIP1 DECR2 SNAPC5 FHIP1A YWHAB PPME1 IER3IP1 TMEM209 ZNF565 SLC36A1 ARHGEF16 AFMID EIF4H BLM RFX3 VRK2 AARSD1 MAZ ARL6IP1 ZNF324 ZER1 CTDP1 BRD8 TLK1 ZNF219 PYCR1 KDM4C DOCK6 TEAD4 TVP23B NME6 LBR CFAP20DC CCDC85C KANK1 DEGS1 PDPR CDK16 BRWD1 SUPT5H HERPUD1 GPI MAPK14 CSF2RA CEP43 REST SMARCD2 CLMB PMF1 DLG1 RNF103-CHMP3 DRG2 RAB34 ZNF275 TWF1 PLOD1 ZNF385A STXBP6 THOC3 IMPACT SUGP1 HBS1L YME1L1 CEP250 LRBA WIPI2 CXXC5 SEMA3B MARK2 CDC123 FANCL NFIA DDAH1 FLYWCH2 ZNF143 MINPP1 TSACC SUGT1 FKBP9 C1QTNF6 MTHFR DCUN1D1 EIF3B NAB1 KRABD4 MTA3 GSTCD MAN2A2 MRPS25 STAT5A UBE2E3 C1orf159 NKIRAS2 CPSF7 FADS2 RACK1 ATP8A1 COPA SGCE USP28 TTI2 SLC50A1 IDI1 BRF1 RBPJ DNASE1L2 SCRIB HABP4 DAD1 UBE2E1 SLC37A3 ARPC5 GAPDH PARD3 PIEZO1 PPM1B TOMM7 DEDD SPOCK1 WIZ PRPF31 FAM217B FDPS ERCC5 HMOX2 FOSB SCNN1A ECSIT PCYT1A CAB39 ALKBH8 BRD1 LLGL2 MTF2 SPOP CYRIB VDAC2 TRIM5 PRORP TPRG1L PTGES3L-AARSD1 HMGXB3 BTN2A1 DNAJC16 KATNA1 PHF23 KTN1 RARA STOX1 EHMT1 DNAJC7 PLCB3 GRSF1 DIO2 GPR161 UBE3A SRP54 CDK6 AKAP12 ARHGAP35 TRIM26 TMEM205 RPP38 DHCR7 SLC41A3 SAP18 SMC2 PRXL2B SIX5 PALLD BCL2L11 SUCLA2 ZNF618 CDK17 ZBED8 STK4 CD99 NBR1 PRR5L SH3GLB2 ZFYVE19 S100A10 SEC24B SEPHS1 DPP9 LBHD1 RNPS1 CLCN3 APC TBC1D8B MOGS HSF4 RPA3 IMPDH2 LRIF1 AFDN COTL1 THUMPD3 RPS6KB1 PIGW DUS1L YAP1 AIFM1 STMN1 P3H2 ZBTB46 LCN10 BAZ2A BROX ZNF395 CNOT8 GCA NSD2 GOLM1 CCDC106 COPZ1 EPM2A ZNF736 KIF20A ZNF18 NRBP1 IFT46 ECHDC1 KDM5C ATXN1 PAICS NPTN HIGD1A APOL2 NCEH1 ATP6V1D HMGB1 CFL1 SIN3A NFU1 VASH2 TSPAN4 TIMCC GABARAPL1 IFI16 NUP93 PSMD4 MXRA7 OSBPL2 TMEM131L TANK CNTNAP3 ARSG TAX1BP1 PIGB LRRC20 FASTK TPT1 QNG1 ZWINT EPB41L2 NGLY1 TRAPPC13 BRD9 UBE2V2 TXNRD2 INTS12 UBN1 TRMO NRP1 CDIP1 IST1 PTK2 LAMB1 RABGAP1L TSC22D3 CACNB3 PPWD1 MTMR2 SLIRP INTS9 FADS3 MED29 HDLBP CRB3 ATP5PO NAV1 SH2B2 EEIG1 KIAA0319L DST PAM SRP14 JADE1 SLC71A2 GLOD4 PDGFD CENPL TBC1D2 KIAA0040 WASHC3 MRPL10 ZNF286A ZNF638 ACSL4 OGG1 CIRBP ZFAND1 CAMTA1 EZH1 ASH2L SEPTIN9 NUP98 PSMD12 TCEA3 POLK FGFR3 SLC1A4 TSEN15 ANO10 PBX1 GAS2L1 TMEM106C PIP4P1 STK26 ARHGEF10 KIAA0232 TGFBR1 RABEPK DCLRE1A TMBIM1 ZNF148 CSTPP1 UBE4B CEP57L1 AMACR UNKL PRRC2C TCF25 DAP3 ZC3H12C TCEA1 TP53INP2 ZMYND8 ADGRD1 ZDHHC16 RBM28 CLTC CTDNEP1 STK24 IMPA1 SDC1 SLC30A6 MLH1 CREB3L1 PTK7
Column: 41388_2018_602_MOESM5_ESM.xlsx-up_P53_vs_con-Unnamed_1
Caption: RBM25 mediates p5**3**  Supplementary Table 3

Genes (557): AKTIP GOLGA4 CEP112 EIF4G1 RAB1B TSPAN4 FBXO16 NAAA INTS12 CLTB SPATA7 MAGI1 TIMM50 P2RY2 ARHGEF16 ISCU PLAAT4 ADGRE2 SNRPD2 TRRAP TCEA1 VCF2 NAA50 BCL7B TPM1 GALK2 SLC6A6 SAP18 GIT1 BTF3 LRRC28 PTP4A3 STOX1 FER SUMO2 INPP5K SPC24 DDRGK1 ZFAND5 SECTM1 CAPRIN1 KIFBP PARN POFUT3 SCN1B P4HA2 ACOT2 TMEM106C HAP1 TBC1D2 TRIM32 PAPLN TMEM127 SLC50A1 SLC44A2 USP53 CHMP2B KIFC1 IQGAP1 ZNF260 MGST1 CD320 TRA2A AP1G2 PRUNE1 RPS19 AKT1 CYTH3 AGER LPAR2 SPINK1 HIVEP1 DEPDC5 CAMKK2 LMAN2L EHMT1 TAF6 DSN1 RNPS1 ZNF316 ARHGAP32 FYN SERPINB6 PDE8A TMEM62 VAMP8 SERPINH1 STK25 PIGQ COX7A2 TRMT2A PSD4 ZNF598 ZCRB1 PDLIM2 PPP1R14B PHOSPHO2 WDR53 NAV1 RSKR DIAPH1 FBXO9 MTO1 ENY2 PDCD10 CMTR2 LSM12 AHRR SCIN PPP1R11 NKIRAS2 ZNF641 MRPL43 NEDD4 TTLL4 DCLRE1A NAA25 MATR3 PPP2R1B CD276 MND1 KIF20A MSRB3 RACGAP1 LRCH3 IDH1 PTK2 ZFAT GLUL TRABD2A CUTA PDP2 ISG20 GRN R3HDM2 RAB29 AP3M1 GPATCH2L USP45 GTF2I XRN1 SPOCK1 FAM81A TCIRG1 RHOF NFIC ACTR3B RBBP4 PLAAT2 TBCB ANXA8L1 SLC38A12 SORT1 RBM25 PIH1D1 C14orf93 USP21 BCAS4 STUB1 ZNF324 BANP HLA-F SORL1 PSCA INPPL1 PANK4 FBXL5 PAPOLA NCOA6 CCDC85C HID1 PHLDA3 IL2RG DCAKD FXR1 HGS CDH13 PRDM2 NFIA IFI27L2 PPM1K CD55 AIMP2 MAPK3 DHDDS PRXL2A SCRIB NFS1 FA2H SVBP RAB34 ENTREP3 RPS20 APP SMIM12 CCSAP UBE2E1 TBC1D22A APC DOHH EZH1 GOLM1 UAP1 SERGEF ISG15 MINDY2 POP5 VEPH1 C1orf159 HNRNPAB SORD NPHP3 PXYLP1 TMEM91 CNFN PRRC2B PMS1 TGOLN2 ARHGAP45 ABI1 METTL26 SYCP2 NONO SART3 SMAP1 HDLBP P3H2 PTCD1 ZNF417 NUP107 BBS2 ZNF322 CACYBP DCTPP1 CPNE3 CSPP1 AHCYL2 MTAP HAUS3 GADD45B TP53INP2 RPL15 REST RPL17 ARMC7 CDC25B SHLD2 CNOT7 ECHDC1 CD63 TTC1 RPL31 FAT1 CLDN4 NUTF2 GDI2 MTRF1 COPA GGACT RRBP1 STXBP6 POLD1 CDC45 ABLIM1 COG4 NUP98 PKMYT1 NDRG3 PLIN3 IFI27 RUFY2 TBC1D3C TAF15 EDAR TAPBPL BUB1 AFTPH MAEA SEPHS1 YME1L1 MYCBP2 ECPAS ATP5F1D NDUFB9 C21orf91 SKIC3 JADE1 PCTP RB1CC1 PPP2CB RPL28 ZFC3H1 TOM1 CLINT1 PHF23 TEN1 DDAH1 TOMM5 LAMTOR2 NSD2 SPG21 CHURC1 PCYT2 PTPRG ZNF219 FADS2 RBPJ TVP23B PPME1 MARK2 GFM2 SMARCAL1 ZC3H12C CAPN15 AHNAK2 PAICS SUN1 MARF1 IFT20 CYB561 COTL1 HES2 NUP85 TOP2B METTL23 LHX6 RPL23 SYTL4 GLB1L2 CEP57L1 NASP COX14 GTPBP2 POGLUT2 INTS14 FANCD2 PARP3 ZNF585A ITGB4 ZNF480 TOP3A FAM193B CPSF7 STRIP2 UTP15 SCARA5 TCN2 ZNF2 ARHGEF1 UBC ADPRM ATG7 ATP6V1E2 COQ8A NKD2 DDX19A CDK5RAP1 RSBN1 L3MBTL2 AVL9 DCUN1D1 MAP3K7 RMND5B ZCCHC10 KXD1 MXD3 SLC12A7 ACLY PPP6R2 CDT1 SLC22A5 HIP1 RND3 PSMD4 SMTN GOSR2 IARS1 VDAC2 RABEP1 NAXD MYD88 ZNF41 YWHAB HORMAD1 TAF10 REPIN1 TPM3 LIMCH1 MICAL1 OSBPL2 SLC43A3 ARHGEF2 ARMH3 TMEM205 MSI2 RAP1B TMCC1 ELP3 AAAS S100A13 SLC35F6 IFT81 MSH5 TPK1 METRNL MSRB1 PLS1 MAP3K7CL CSNK1G2 MRPS7 DENND3 PPCS SH2B2 NPTN ATXN1 DIO2 BCR COPB2 LETMD1 GNPAT NEK6 EDRF1 MOCS2 ZNF619 TSC2 ZNF182 FNDC3A R3HDM1 ZNF845 KNL1 NEK1 SMAP2 CIZ1 CAMK2G BABAM2 MRPL49 UCHL3 PCGF2 FOXP1 SMARCA4 NR3C1 RPL10 CCDC47 AFAP1L2 CCDC68 SEC24B MBD1 KIAA0232 KTN1 NOP16 ARFIP2 HLTF TPT1 SERPINB8 HSH2D BGLAP ZNF532 NT5M CERT1 KANK1 RPS15 ADA VPS35L GORASP1 PCGF3 SLC7A6 SREBF2 ASNSD1 NDUFC1 DDAH2 CHST12 TGM2 CNN2 PDLIM7 KANSL3 ARSA ELFN2 TRAF3IP2 SMC2 GIPC1 PHF20 MRPL10 JPT1 RENBP EMC1 GPER1 FZD10 FKBP1A DNAJB1 GPI SIL1 CCDC90B PCDH1 PLCB3 PCCB PRIMPOL CATSPER2 VAMP7 FLT3LG RPS27L NAF1 THADA CD99 STXBP5 AHSA1 CCAR2 TSC22D1 R3HCC1L MKRN3 VRK2 OASL DDX47 LBR AMN1 NUSAP1 SIN3A FMNL3 RECQL4 SGCE CLN5 EIF2B5 MORN2 GALM SF3A2 LRRCC1 MT1F KIF1B ZNF385A MBD3 NRP1 TMEM256 AHI1 PDGFD MARCHF7 PFDN5 TIMM10B SMG8 TACC1 NIPSNAP3B COL12A1 ZNF669 CNOT8 SAMD11 PDPR MISO1 DLG5 PMAIP1 DOCK9 CDC50A ATXN7L3 RRAGB OAS2 ERAP1 DHRS4 ARHGAP27 YY1AP1 MTFR1L
Column: 41388_2018_602_MOESM5_ESM.xlsx-down_P53_vs_con-Unnamed_1
Caption: RBM25 mediates p5**3**  Supplementary Table 3

Genes (25): KRT5 SF3A3 RBM25 ATP5F1A PTMA DCTPP1 NONO SSBP1 CFL1 LAMP2 CCT7 HSPD1 TXN NUCLEOLIN RPL23A H2AZ2 RPL18 CLTC KRT9 MSN KRT16 ACTN1 KRT14 HNRNPL CALR
Column: 41388_2018_602_MOESM6_ESM.docx-0-Gene_names
Caption: the co-precipitated proteins showed that proteins (FDR < 1%) interacted with circAMOTL1L (Supplementary table **4**)  Supplementary Table 4

Paper: PMC6484770
